Paper: PMC11655945
Source: Rummagene, which extracts columns of genes from supplementary tables. Genes are given as human symbols even where the study used another organism, and not in the table's order.

Column: 12672_2024_Article_1631.nxml-Table_1-Gene
Genes (16): ACP6 AKR1B1 CPT1B CYP27B1 DHCR7 FADS1 FASN MGLL PLA2G2A PLA2G2F SCD SGPL1 SQLE TIPE3 TRIB3 UGCG

Column: 12672_2024_Article_1631.nxml-Table_2-Gene
Genes (8): AKR1B1 CYP27B1 FASN PLA2G2A SCD SGPL1 TIPE3 UGCG
